Paper: PMC9974426
Gene lists read by software from the paper's tables and supplementary files (Rummagene). Names were converted to human gene symbols, whatever the organism studied; row order is not kept.

Column: main.nxml--Genotype_Codes; main.nxml--Genotype
Caption: germination traits and the formed groups are given in Table 3, Table 4, and **Table 5**  Seedling growth traits of flax genotypes under different salinity levelsG1G2G3G4G5G6G7G8G9G10Means
Genes (6): GPANK1, CLIC1, MSH5, BAG6, PRB3, C6orf47
